Gene lists read by software from the paper's tables and supplementary files (Rummagene). Names were converted to human gene symbols, whatever the organism studied; row order is not kept.

Genes (247): OVOL2 JAM2 EVI2A JCAD ITM2A THBS2 SERPINE1 CRIP1 TGFB1 CLDN15 CXCR4 FGF2 FLI1 APOE VIT SPDEF EPCAM FN1 FBLN1 CDS1 S100A6 MYLK FBP1 HIF1A ADAP1 LGALS1 B3GNT3 CCN2 CAVIN1 EVPL FAP SOX9 AGR2 MYO5C S100A11 SERINC5 IGF1 ZEB1 FTL IGFBP7 FGF7 GRHL2 FUT3 BMP6 KRT8 VCAN CD74 FHL1 EPN3 CHI3L1 RUNX1T1 PYCARD TNFRSF12A ENG PPL TNS1 TWIST1 CXADR NAP1L3 HBEGF PTPRC AKAP12 UPK3B EZR BTG2 EPS8L1 BAG2 NR3C1 CEACAM6 DSC2 CDH2 BMP7 CTSH SERPINF1 CHRDL1 SACS LAD1 MMP9 OAS1 GIMAP6 CTSK MAF IGFBP2 VAMP8 ARHGDIB JAM3 DENND5A RBM47 ST14 COL1A2 ESRP1 PTK6 VIM BMP4 SLPI ECM2 BGN S100A10 FERMT2 ID1 GALNT7 ADAM15 FSTL1 DPYSL3 CDH11 OGN FBN1 DDR2 SFRP4 VAV3 CD46 LHFPL6 VCAM1 SFRP1 SYNE1 EGFR ISLR TAGLN THY1 PTX3 CLIC4 ARHGAP32 CDH1 PPP3R1 MPDZ DESI1 OCLN GIMAP4 KCNJ8 MMP2 ENPP2 CXCL1 KRT18 PLEKHO1 P3H1 GREM1 CEP170 WIPF1 CRISPLD2 LOX RTN4 IRF6 MISP FAM174B MRC1 CD163 BSG SNAI2 BICC1 CBLC CCL2 VPS13A CSF2RB TACSTD2 SPARCL1 SLIT2 TSPAN8 CKMT1A CLDN3 PTGDS CEACAM1 FGFR3 CXCL12 PDGFC PPFIBP2 TGFB2 LOXL2 HEG1 CLEC2B AP1M2 GDF15 FOSL1 FGL2 ADGRG1 ERBB2 ELF3 ALOX5 WNT5A FXYD6 CDK14 MMP7 TCF4 COL5A2 CALB2 SPARC DCN SNAI1 MFAP4 TCF21 EMP3 PALM2AKAP2 ANXA3 SCNN1A EPHA1 BNC2 ANGPTL2 SDC4 MSLN BCAS1 DPT PLS1 SERPINE2 PRSS8 WT1 COL1A1 CD24 CALD1 VSIG4 ASPN PCOLCE IGFBP5 PRR15L ERMP1 MYO1D PMP22 MUC1 SRGN ICAM1 SAMSN1 CD82 CEACAM5 ZEB2 THBS1 ITGB6 ANXA2 PTGIS MEOX2 RAB25 PLXNC1 AREG HDHD3 CCL8 CXCL13 TPM2 ANXA1 CGN POPDC3 ITGB4 GZMK CAV1 HGF SFRP2 LLGL2 CLDN1 SPINT1 WNT4 AHNAK
Column: CTM2-15-e70216-s009.xlsx-Sheet1-ACTA2

Paper: PMC11836620
